Source: Rummagene, which extracts columns of genes from supplementary tables. Genes are given as human symbols even where the study used another organism, and not in the table's order.

Genes (8): MYLK3, PRMT7, ACE2, PAK1, CDON, XIRP1, FSTL3, HBEGF
Column: main.nxml-Table_3-Gene

Paper: PMC12665400
